Gene lists read by software from the paper's tables and supplementary files (Rummagene). Names were converted to human gene symbols, whatever the organism studied; row order is not kept.

Genes (17): MT-ND2, OTUD4, ZRANB1, OTULIN, OTUD5, OTUD1, OTUD3, TNFAIP3, OTUD7B, MT-ND4, MT-ND1, OTUB1, BGLAP, OTUD7A, ALG13, OTUB2, OTUD6A
Column: thnov15p6719s1.pdf-1-Gene_Mouse

Paper: PMC12203675
